Source: Rummagene, which extracts columns of genes from supplementary tables. Genes are given as human symbols even where the study used another organism, and not in the table's order.

Genes (11): CDH12, CHGA, CYP1B1, ADRB2, ADD1, ADM, CYBA, CYP2A6, CYP2C9, CSF3R, ALDH2
Column: 1479-7364-2-5-287.pdf-4-Genea

Genes (16): MNDA, MMP9, ENG, FUCA2, ERBB2, SLC1A5, PLAU, LIG4, VCAM1, XRCC1, PGM3, MC1R, EPHX1, TYR, FPR1, PTPN3
Column: 1479-7364-2-5-287.pdf-5-Genea

Genes (27): XRCC1, MC1R, VCAM1, FPR1, CSF3R, CYP2C9, CHGA, FUCA2, PLAU, SLC1A5, CYP2A6, ADRB2, ADD1, PGM3, MMP9, ADM, MNDA, ALDH2, ENG, CDH12, EPHX1, CYP1B1, ERBB2, PTPN3, TYR, LIG4, CYBA
Column: 1479-7364-2-5-287.nxml--Gene
Caption: allele frequencies for nsSNPs were available for at least three different human populations for **3**  Functional and common non-synonymous form of single nucleotide polymorphisms (nsSNPs) with frequency information available from different human populationsADD1ADMADRB2ALDH2CDH12CHGACSF3RCYBACYP1B1CYP2A6CYP2C9ENGEPHX1ERBB2FPR1FUCA2LIG4MC1RMMP9MNDAPGM3PLAUPTPN3SLC1A5TYRVCAM1XRCC1

Paper: PMC3500178
